Gene lists read by software from the paper's tables and supplementary files (Rummagene). Names were converted to human gene symbols, whatever the organism studied; row order is not kept.

Genes (11): BATF2 DHX58 IFIH1 IFNB1 NMI OAS2 OAS3 OASL STAT2 TOR3A TRIM21
Column: 1471-2164-8-394.nxml--Symbol
Caption: NF-κB and ISRE identified in this study (see selected examples in Tables 7 and **8**)  Predicted ISRE target genes in the specific response to LPS and PICIFNB1TOR3AOAS3OAS2OASLCFB (BF)TRIM21IFIH1NMILGP2RTP4 (IFRG28)BATF2STAT2

Paper: PMC2175519
